Paper: PMC3428199
Gene lists read by software from the paper's tables and supplementary files (Rummagene). Names were converted to human gene symbols, whatever the organism studied; row order is not kept.

Column: v1.xml-Table_4-Gene_symbol
Genes (26): ACBD3, ATM, CD27, CDK4, CRY1, ELP1, IFNGR2, IL18R1, IL1R1, IL1R2, IL6ST, IRF8, JAK1, KLHDC2, NFE2, NFKBIA, NOD1, OPRL1, RPS6KA5, SOD1, STAT2, STAT3, TBK1, TLR3, TLR4, TRAF5
